Source: Rummagene, which extracts columns of genes from supplementary tables. Genes are given as human symbols even where the study used another organism, and not in the table's order.

Genes (22): GRM5 KCTD16 PDE3A GRM8 PIK3C2G NAA50 RGS12 HK1 TAF3 RPA2 HMGB1 GOSR1 NIPBL SCTR SLC39A11 CIITA CTSK TJP3 SLC9A9 AIG1 XKR6 BRSK2
Column: fonc-08-00183.nxml--Genes
Caption: Hi-C analysis was based on 9**1**  Translocation breakpoints (hg19)RPA2BC042823CTSKCIITASCTRLOC101927314—HDAC2-AS2GRM5Several genesNAA50GOSR1SLC9A9RGS12NIPBLXKR6SLC39A11KCTD16LINC00673AIG1CPD, GOSR1HK1GRM8PDE3ATAF3HMGB1BRSK2PIK3C2GTJP3CASC17

Paper: PMC5988852
